Paper: PMC12501288
Source: Rummagene, which extracts columns of genes from supplementary tables. Genes are given as human symbols even where the study used another organism, and not in the table's order.

Column: 41419_2025_8018_MOESM2_ESM.docx-0-Gene
Genes (9): MYC CDK4 PCNA SLC1A5 GAPDH SKP2 HUWE1 FBXW7 STUB1
